Paper: PMC10842541
Gene lists read by software from the paper's tables and supplementary files (Rummagene). Names were converted to human gene symbols, whatever the organism studied; row order is not kept.

Column: medgen-35-1-medgen-2023-2010.nxml-Table_3-Gene
Genes (15): PRORP, NOTCH4, AFF1, EGR2, NFILZ, IL6R, TESPA1, DOK2, TNXB, RUNX3, DUSP1, SLC9A4, FLG, IL13, NLRP10
